Paper: PMC11525347
Gene lists read by software from the paper's tables and supplementary files (Rummagene). Names were converted to human gene symbols, whatever the organism studied; row order is not kept.

Column: ERJ-01370-2024.nxml-TABLE_1-Unnamed_0
Genes (27): ABCC8, ACVRL1, AQP1, ATP13A3, BMP10, BMPR1A, BMPR1B, BMPR2, CAV1, EIF2AK4, ENG, FBLN2, GDF2, GGCX, KCNK3, KDR, KLF2, KLK1, NOTCH3, PDGFD, SMAD1, SMAD4, SMAD9, SOX17, TBX4, TET2, TOPBP1
